Paper: PMC9262859
Source: Rummagene, which extracts columns of genes from supplementary tables. Genes are given as human symbols even where the study used another organism, and not in the table's order.

Column: mcr-21-0683_supplementary_tables_1-13_suppst1-13.xlsx-Table_S6-Table_S6_Mutations_on_Homology-directed_repair_genes_in_this_panel_of_12_cell_lines
Caption: Click here for additional data file
Genes (11): BRCA1, CHEK2, RAD51C, PALB2, BARD1, BRIP1, RAD51B, ATM, BRCA2, RAD54L, CDK12

Column: mcr-21-0683_supplementary_tables_1-13_suppst1-13.xlsx-Table_S10-Unnamed_7
Caption: Click here for additional data file
Genes (427): OR4C16, MROH9, SLC35F3, ZC3H15, KHDRBS2, OGFOD2, FOXA1, HAS2, BICRAL, ADK, DUSP16, KLF3, FAM53A, NANP, A2ML1, PCDH9, CDH18, UNC5D, ZNF577, KCNK10, RAD51B, VWA2, INO80C, SOX30, FAM3D, POU6F2, NRXN3, NAALADL2, ELAVL4, SYNPR, LRGUK, TMEM232, HTR1F, CFAP20DC, ELOVL6, MEI4, APOBEC3A_B, TMEM161B, MAML3, MS4A14, RFPL3, NUP35, LOC102724428, SLC2A14, SYNPO2L, ZNF57, FAM81B, FBXL20, PAM, INPP4A, GSTT4, UMAD1, VPS37B, ADAM30, SLC25A21, JMJD1C, UQCRHL, ZHX3, ANO3, FTCD, COXFA4, HYDIN, OSBPL2, AAK1, COQ8B, PPA1, LRP4, ALKBH8, ZNF429, CAMK4, PJA2, SEMA5A, FSTL5, UGT2B17, MS4A6E, KCNJ14, ALG1L2, STYX, OR4C11, TUSC3, AGPAT4, MED7, RETSAT, EFNA5, ZBTB21, CD109, FAM222A, AKR1C1, THADA, STX2, NUP160, KCNK9, NR3C1, NLGN1, FCHSD2, RAB11A, ANKRD12, RIOK2, PARVA, ANKRD31, PAWR, UNK, DNAJC5B, LRATD2, OTOR, CDIN1, ZMYND11, DNM3, NBEA, PRKG1, HNRNPAB, ZBTB20, CPLX2, S100Z, HDGFL2, CASZ1, PRR20E, TENM2, MBL2, OR2L13, TECRL, FMNL2, STX5, DMRT2, ALCAM, BMPR2, HCCS, LRBA, FOXN1, NRSN1, TNFRSF19, PDE4D, HLA-DRA, KIF2B, UGT2B28, ZDHHC20, HPR, CTNND2, LDLRAP1, TFCP2, PICALM, SAMD12, USP10, PTPRD, PGBD2, VAMP4, L3MBTL1, RPTOR, LYZL1, UBAP2L, ZAR1L, ASAP1, HTR4, AVPR1B, DHX58, SUCLG2, KRAS, ADAMTS19, USP2, EMID1, UBIAD1, ZNF804A, PRKD1, SLC22A24, TRIM44, PARD3B, LSP1, SPEF2, NUDT12, TBX3, ERG, NRP1, DCC, RPS6KL1, CTNNA1, DDX18, CACNB2, SLC15A5, SYT17, GRIA1, LGR5, SOX5, ANO10, CDKAL1, KALRN, ADCY8, MACROD2, KCND2, RNASE3, NXPE1, ADCYAP1, MARCHF8, DPP10, ADAMTS18, ATL3, DLGAP1, PTHLH, NPBWR1, ZNF611, HARS1, LRRC4C, ACP3, CSTPP1, MTTP, PGGT1B, INO80E, PIK3CD, RUFY4, BNIP1, MBOAT1, FCRLA, SMC1B, ESRRG, CIC, CASP7, SPTLC1, IL12B, LRMDA, ASB3, RGMB, ADCK5, C1orf198, IQCK, RPS6KC1, ANKS1B, TEAD1, PRKCE, DCLK2, PHAF1, GRID2, SH3RF2, TMEM170B, EGLN3, CYP2C18, NEGR1, MIER2, SBF2, FIRRM, CCL4, SIX6, SPON1, CHRM3, AUTS2, CDYL2, ZNF19, CAST, MSH2, RBFOX1, BRINP3, MIPOL1, ZHX2, HS6ST3, ERBIN, ARHGAP15, CTTNBP2, NDUFAF2, CDC27, SORCS1, YTHDC2, GALNT7, DARS2, DSC2, PRRC2C, CCSER2, GPM6A, CYP4A22, HLA-DRB5, SPOCK1, POLR3E, PKD1L3, ARMC2, DDAH1, NECTIN1, TRERF1, NIPAL2, PALLD, CTNNA2, ADAMTS6, FRMPD4, DEFB131A, NRXN1, COLEC10, SLC7A13, PLEKHA6, FOXB1, ARHGAP26, SENP6, GORAB, C2CD5, FRMPD2, OR4A47, OR51E2, PTPRM, CRPPA, G2E3, GPX3, CTH, GPATCH2, NCK2, DCP2, SNCA, SAMD8, RPA1, LITAF, DCN, GFOD2, SH3PXD2A, PCDH15, CAPG, METTL4, CUX2, SGIP1, SERF1A, TAF2, FOXP1, GLB1L, SLC38A9, TRPS1, RETREG2, DCDC1, GABRB2, FAM135B, LCE3D, ZNF706, NR5A2, CPNE4, WWOX, CTNNA3, MAGI1, NSD3, SH3GL2, C11orf24, RNF180, CCNJL, SLC30A4, SIRPB1, HOMER1, TRPM8, PLOD2, PPP6R3, MICU2, CCSER1, SUCO, PMVK, LATS2, SSBP2, LGALSL, PDE8B, SHOX2, TMPRSS11E, LINGO2, FER1L6, MCU, TSPAN14, PPFIA2, THBS2, FBXO38, IPO11, CCDC192, WWP2, TPTEP2-CSNK1E, PDE3A, VRK2, HFE, PLXNC1, NPFFR2, TMTC1, ZNF595, ARHGAP23, FBXL17, DMGDH, NUBPL, UFM1, GNAQ, SLC30A9, AEBP2, MSTO1, TTC6, EHHADH, SLAIN1, ANXA2, CH25H, AKT3, AGAP1, SCN2A, FARSA, INTS2, SAMD5, ANK1, SYTL2, UGGT2, ADGRV1, CENPF, ST8SIA6, MGAM2, SNTB1, OR9Q1, SMC5, FKBP4, PDGFRA, HBS1L, USP25, FHIT, DCHS2, ABCC4, RERE, UACA, KCTD16, MIPEP, SMYD3, RGS7, ACTR1A, GSE1, TIA1, ERC2, HTR1A, PHF21A, PPP3CA, FBN2, TNFRSF11B, KIRREL3, FSCB, ERAP1, TFPI, SULF2, KCNK2, SPHKAP

Column: mcr-21-0683_supplementary_tables_1-13_suppst1-13.xlsx-Table_S10-Unnamed_13
Caption: Click here for additional data file
Genes (435): MRPS10, MEGF10, XIRP2, PPFIA2, PDGFRA, SYTL2, KCNJ11, SOX5, ZNF841, LRATD2, GRIA1, LTO1, ANKRD12, PPP3CB, SYNPR, BLTP3B, CDH18, PIK3C2A, RAD51B, C1QTNF2, SLC26A8, ANK3, REEP3, SPATA7, CHD6, ARMC2, MC2R, AUTS2, ETV1, FAM135B, GPR75-ASB3, SREK1, CCNG1, MEGF11, ACYP1, CCNG2, ZFP62, PSMG1, DNAJC13, FAM117B, UFM1, HRH2, ATP10B, MUSK, DDX18, PLRG1, TMEM26, CD109, HLA-A, ZDHHC7, RPS6KA1, WWOX, LSAMP, ARHGAP22, DGKB, SLCO6A1, SMC5, ANK1, LRMDA, FAM3C, SH3GL2, SPATA31F1, FANCL, TMPRSS2, KIF6, C5orf47, SAMD5, SLCO4C1, IGSF11, GPC6, MTNR1A, EPHA4, MACIR, STN1, LCORL, LIPA, OR51F1, E2F3, SLITRK6, LAMTOR5, DCLK2, KHDRBS3, GRHL2, SLC49A4, AKR1C2, HLA-G, AIG1, ALG10, MGAM2, PRR20E, TFPI, SH3TC2, TOX2, TRA2B, MBOAT1, NEK1, TBC1D12, SFXN2, SH2D6, EPOP, APOLD1, CLINT1, ID4, WWP1, MCC, KCND2, ZBTB14, ZNF208, KIRREL3, FSTL5, KCTD16, ZNF718, PLEKHA7, F13A1, SULT2B1, DENND3, EBF2, TBC1D4, ATP6V0A1, SBF2, MACROD2, DCDC1, USP10, PARD3B, TMEM114, NEGR1, TACC3, CSRP1, ZNF804A, PIK3CD, LINGO2, TNFRSF8, FAF1, ELOVL6, BRINP3, DCST1, KLF12, TRABD2A, RTN4RL1, PRKN, DYNLT5, CPEB4, TLR10, ZHX2, HK2, EZH1, CTTNBP2, CDH12, TMTC1, SOD2, ADCK5, NPBWR1, COL22A1, LASP1, MAGI1, PLEKHS1, PRELID3A, CCDC141, SLMAP, TEAD4, POLR1F, SMAGP, PAWR, HTR1E, MED13L, PKD1L1, YIPF5, MCM3AP, ZNF25, TSPY2, DDHD1, CAMSAP2, SGCD, KAZN, CMC2, LMNTD1, SLC15A5, DHX8, CTNNA2, KMT2C, NUDT13, UTRN, FAF2, PRPF39, ADAMTS3, CAMK4, ZWINT, RNF150, HAPLN1, ESM1, PTEN, N4BP3, LCE3B, RERGL, MGAT3, MSX2, SLC2A3, GULP1, NID2, CCSER1, MSH6, FBXL20, KCNK9, TTC29, LDLRAD3, KLHL32, KCNMA1, SPEF2, SLITRK1, SLC25A21, UGT2B15, PRKG1, MEI4, NCK2, FLT4, FSTL1, HOMER1, PCDH15, ADARB2, ALOX15, CCDC91, HS6ST3, FBN2, FOXF2, SLC5A4, DLGAP1, OR5F1, AHR, ERC2, NUBPL, GABRA6, SNRPC, MS4A12, CNTN4, NPAS3, CAPG, FBXO38, PRKCE, RMND5B, FHIP1A, MAPK8, QTMAN, LRBA, FMNL2, DNAJC2, DDX4, SERGEF, CYRIB, PKHD1, SDF2, HFE, ALDOA, CDIN1, PERP, WNT7B, ADPGK, EPB41L4B, DPP10, FRY, ZNF385B, CNOT6, CHRND, ARHGAP6, S100A16, ACP3, EPGN, HLA-DRB5, IQCJ-SCHIP1, CRH, CCL3L3, LMNB1, FHOD3, MTCL1, GALNT7, PRKCH, ZNF600, VPS13B, SH2D4B, DCC, CD46, ITPR3, NFIX, NEURL1B, KCTD3, PALLD, SPHKAP, ZNF133, SASH1, TSPAN3, KCNN2, MYOCD, CBR4, KIF4B, KIF2B, OR4C6, A1CF, HGSNAT, GTF2H3, PRSS23, ITK, TAL1, FAM171B, KPNA1, ASB3, CHRM3, IMPG1, MROH1, KDM5B, CKAP4, SUSD1, UMAD1, EYS, CYP2C19, ASB18, EPHB1, MAN1C1, CTNNA3, GSTA1, SLC22A10, P4HA1, SPEN, DIO2, JMJD1C, MAML3, PCDH9, PRPS2, IKBKB, NUP35, GPRC5B, MAST4, MED13, ST8SIA4, PDE4D, SLC35B4, CGGBP1, C16orf54, LDLR, RBBP5, BEND4, TTC6, OR2Y1, CTH, MCM8, UNC79, RPS6KA2, GABRG2, NAALADL2, SIRPB1, PPP3CA, DNM3, CHRM1, FGF18, THBS2, MAT2B, TBC1D1, EBF1, ERG, TNNT3, COXFA4, SIL1, PAN3, GDE1, SLC5A12, ZNF480, TRPS1, KPNB1, UBIAD1, CFAP20DC, HLA-DRB1, SLC37A1, DTWD2, GLRA3, FAM170A, ADCY8, ARHGAP39, GSE1, FRMD3, ATF7IP2, PPFIA3, NOTCH2, CDYL2, GAST, FHIT, CXCR1, CA10, ZNF397, PUM3, C5orf46, PTPRM, SAMD8, OGFR, ZNF503, GNAQ, PTPRG, SHOX2, ANKS1B, UGT2B28, KRAS, TBC1D9B, PTPRD, EGLN3, PRKD1, GPR157, TAGAP, DAP3, SEMA5A, CENPP, BTNL9, ALG1L2, RETSAT, TSHZ3, SLC41A2, DDTL, PTPRZ1, TMEM145, SH2B3, DMC1, NSD3, NSG2, RNASE2, PLPPR2, RAB39A, UBE2L3, SPATA17, TRERF1, NRXN1, ZNF124, TENM2, WDR49, GSPT1, LYZL1, SLC45A4, SMYD3, NLGN1, CLVS1
